Paper: PMC8902767
Gene lists read by software from the paper's tables and supplementary files (Rummagene). Names were converted to human gene symbols, whatever the organism studied; row order is not kept.

Column: 40104_2022_Article_677.nxml--Target_genes
Caption: to the manufacturer’s protocol (Vazyme Biotech, Nanjing, Jiangsu, China). Four microliter cDNA was diluted (**1**)  The primers sequences for RT-PCR and SELECTCLOCKB1AML1CRY1CRY2PER2PER3CRHCRHR1CRHR2NPYFTOMETTL3METTL14YTHDF1YTHDF2YTHDF3PPIASELECTCRH N siteCRH X1 siteCRH X2 site
Genes (16): CLOCK, CRH, CRHR1, CRHR2, CRY1, CRY2, FTO, METTL14, METTL3, NPY, PER2, PER3, PPIA, YTHDF1, YTHDF2, YTHDF3
